Paper: PMC5601914
Source: Rummagene, which extracts columns of genes from supplementary tables. Genes are given as human symbols even where the study used another organism, and not in the table's order.

Column: 41598_2017_Article_12113.nxml--Unnamed_0
Caption: BCG osteitis (Table 1). The minor allele was protective (minor allele frequency, MAF, cases/controls 0.**2**)  Association of IL17A three-SNP haplotypes with BCG osteitis. Haplotypes formed by alleles of IL17A SNPs rs4711998, rs8193036 and rs2275913. P value 0.008 significant after multiple-testing correction with 100,000 permutations (p = 0.040)GTGGTAGCAGCGACAATGACGATA
Genes (6): DOCK11, ATM, GGT1, ITGA2B, GCG, GCA
